Gene lists read by software from the paper's tables and supplementary files (Rummagene). Names were converted to human gene symbols, whatever the organism studied; row order is not kept.

Genes (31): XCR1, CCL1, CX3CR1, CXCL10, CCRL2, CCR3, CCL3, CXCR5, CXCL1, CCL14, CCL11, CCR6, CXCR2, CXCL2, CXCR6, CCR5, CCL16, CXCL11, CCR1, CXCR4, CCL8, CXCL16, CCR7, CXCL9, CXCL13, CCL2, CCL5, CXCL6, CXCL8, CCL15, CCR9
Column: 13195_2022_1159_MOESM2_ESM.xlsx-rare_variants-Rare_variants_of_31_chemokine_genes_in_Han_Chinese_with_AD; 13195_2022_1159_MOESM1_ESM.docx-0-Gene
Caption: file 1: Table S1, and the sequencing depth for each variant was higher than **2**  Additional file 2. Rare variants of 31 chemokine genes in Han Chinese

Genes (30): CCR3, CCL8, CXCR6, CXCL10, CXCL1, CCR1, CCL15, CCL3, CCR7, CCR9, CXCR4, CXCL11, CXCL9, CX3CR1, XCR1, CXCL2, CCL16, CCL1, CXCR5, CCR5, CXCL16, CCL5, CXCL6, CXCR2, CCL11, CCRL2, CCL2, CCR6, CCL14, CXCL13
Column: 13195_2022_1159_MOESM1_ESM.docx-2-Gene
Caption: mouse models and compared the gene expression levels of chemokines in brain tissues including **1**  Additional file 1: Fig. S1. Up-regulation of mRNA expression of chemokine genes during aging in AD mouse models. Fig. S2. Correlation between the mRNA expression levels of chemokine genes with AD pathology in AD mouse models. Table S1. Sequence coverage of each gene in the targeted sequencing. Table S2. Results of SKAT-O analysis in Han Chinese with and without AD. Table S3. Results of gene-based burden test of chemokine genes from ADSP. Table S4. Association results of common variants in European population

Genes (25): CXCR4, CXCL13, CCL8, CCL14, CX3CR1, CXCL11, CXCL10, CCR1, CXCR2, CCR5, CCRL2, CCR6, CCR7, CCL2, CXCR5, CXCL16, CXCL9, CCL16, CCL3, XCR1, CCL15, CCL11, CXCR6, CCR3, CXCL1
Column: 13195_2022_1159_MOESM1_ESM.docx-3-Gene

Genes (26): CXCL16, CCL14, CX3CR1, CCL11, CCR7, CCR6, CXCL13, CCL2, CCL15, CXCR2, CCR5, CCL3, CXCL11, CCR1, XCR1, CCL8, CXCR5, CCL1, CXCL10, CCR3, CXCL9, CCL16, CXCR6, CXCL1, CCRL2, CXCR4
Column: 13195_2022_1159_MOESM3_ESM.xlsx-common_variants-Association_results_of_common_variants_in_31_chemokine_genes_in_Han_Chinese_with_AD
Caption: sequencing depth for each variant was higher than 25 × (Additional files 2 and **3**)  Additional file 3. Association results of common variants in 31 chemokine genes in Han Chinese of AD

Paper: PMC9863145
